Paper: PMC5786029 (part 1 of 2)
Source: Rummagene, which extracts columns of genes from supplementary tables. Genes are given as human symbols even where the study used another organism, and not in the table's order.

Column: 41467_2017_2697_MOESM3_ESM.xlsx-IEAA-HGNC_gene
Caption: For IEAA, we identified 264 associated variants, mapping to five genomic loci (3q25.33, 5p**1**)  Supplementary Data 1
Genes (10): TPMT, TRIM59, SCGN, TERT, SMC4, NHLRC1, IFT80, KDM1B, CARMIL1, STXBP4

Column: 41467_2017_2697_MOESM8_ESM.xlsx-IEAA_025-OverlapGene
Caption: IEAA, schizophrenia with EEAA, and age-related dementia20 with both IEAA and EEAA (Supplementary Data **6**)  Supplementary Data 6
Genes (238): SLC10A7, SLC16A7, TP53, CSPG5, TICAM2, PRKDC, OSBPL10, PLA2G7, STAB1, NUP155, ZNF205, CARMIL1, CCDC51, ITIH3, ZNF747, MROH9, SLC25A37, PIGX, TBX20, RPL22L1, ATP1B2, SPI1, CHMP1B, RARRES1, ITIH1, DACT1, KCNC2, BCL11B, MPC1, RAD51C, TNFRSF6B, F2, OR7A17, GTF3C4, ZNF346, PHF7, SLC6A18, SUPT4H1, TEX14, MAP4, LINGO1, NISCH, ASH1L, EDARADD, BAP1, ATP5PD, IFRD2, TSNARE1, ZNF771, HYAL2, PPM1F, SYPL2, ABCB9, AMIGO1, UBTD2, SLC1A6, YY1AP1, IFT140, RERE, SHE, KCTD2, AKIRIN1, SLC1A3, HNRNPF, NPRL2, EFCAB10, MUSTN1, SCGN, DERL3, RASSF1, SEMA3G, DOK7, STXBP4, U2SURP, CCDC91, GLDC, GPX8, WRAP53, VPS37B, HIP1R, PDE1C, UHRF2, SHBG, LZTS2, PABPC1, CD34, DCHS1, RGPD8, ZFYVE9, FBXO31, MADD, MRPL58, ZNF778, TEKT3, TUSC2, HSPBP1, PAK2, GZMA, UQCC5, UTRN, FUCA2, KLF9, ATG12, RAF1, CYB561D1, SFMBT1, GPR61, FXR2, ENO1, MKRN2, AP3S1, CDK13, IL17RD, OR8B12, CLPTM1L, MVB12B, TNFRSF1B, ZC3H6, CDH15, PHF20L1, MSL2, GFM1, MON1A, IFT80, PFKFB4, TMEM204, NEK4, ERO1B, TIMP4, STIMATE, MLLT3, LSMEM2, ZHX2, SLC24A1, SPATA12, TSPOAP1, CYB561D2, SLC39A13, BRSK1, MSTO1, CRAMP1, PPP2R3A, MLF1, SFT2D1, ZNF536, GNAI3, SH3GL2, MTMR4, PRAG1, ATRIP, TMA7, ZNF768, TMEM86B, MIF, TNFRSF8, TOM1L1, GPX7, TREX1, ZMYND10, RPGRIP1L, TOP3B, ITGAL, CEP19, ALG11, PLSCR4, HYAL3, MYBPC3, ITIH4, TMEM71, SYN2, DCTPP1, ADAM9, STK32A, TXNDC12, CDC20B, NT5DC2, NRROS, SEMA3B, WWC1, RGS12, SIPA1L2, ARMC7, SHISA5, TMPRSS11A, RARS1, TERT, TMED7-TICAM2, SLC16A5, NUP214, TMED7, PLXNB1, PPP6R1, HSF5, ZNF487, VPS13C, ADCY1, ZNF239, ATXN7L2, TNNC1, HGFAC, UIMC1, INTS4, KCTD14, HYAL1, ZNF638, RNF43, TMEM115, IPO9, RFX4, ZNF362, BTF3L4, DHX30, SAT2, GZMK, PECR, COL7A1, CD28, CCNO, INSIG1, SEPTIN4, PDZD7, VPS41, SEPHS2, ZNF521, SLC2A11, SUMO2, EIF5A2, FXYD4, UCN2, UQCRC1, TSHR, ZNF488, CHD7, ZNF213, SFXN3, ZFHX4, SMARCB1, DCP1B

Column: 41467_2017_2697_MOESM8_ESM.xlsx-IEAA_10-OverlapGene
Caption: IEAA, schizophrenia with EEAA, and age-related dementia20 with both IEAA and EEAA (Supplementary Data **6**)  Supplementary Data 6
Genes (1657): RPL30, TRIP6, UPP1, ITGA2, DGKH, ZNF839, KCTD2, FRS3, GAL, LIMS1, GPM6A, KRTAP10-7, RASGEF1C, TNK1, EXT2, TNNI2, CLIP3, THOP1, PPP1R18, VPS37B, FAM184B, GPX8, BOK, EMG1, ZMYM2, DRAM2, FDPS, GNG5, FEM1C, TSNARE1, ARAP1, PLEKHA6, NFU1, FBXO42, INHBB, C1S, SLC25A37, NLGN2, GALC, TANGO6, GTF3C4, SCN2B, NRIP1, SLC26A11, HYCC2, ZNF70, YAF2, ATCAY, RPF1, NEK3, CARTPT, CINP, RNF123, TMPRSS11A, MPDZ, UTP11, PDZD7, ZNF638, CNKSR3, UTP23, UBA2, SLC6A13, FNIP1, ZNF106, PHB2, UNC93A, TERT, PGRMC2, TMEM120B, RBM24, TRIM35, TMEM71, ARHGEF25, ACAD9, BAZ2A, PGAP1, MAP4, ARFGAP2, TTK, NDUFV1, IFT88, SMIM19, MTMR2, UBE2D1, SH3GL2, POLG, AQP11, PRICKLE4, AKAP11, TRIM62, PNO1, ANO1, NUP210, HDGFL1, EEF1AKMT1, YY1AP1, SGSH, CYP2S1, WFDC12, CD2BP2, SFTPB, MST1, LSMEM2, CACNA2D2, PPM1F, DUSP19, SLC2A11, SPC25, MPHOSPH6, DCDC2B, CFAP36, ATG16L1, TMEM38A, KDM5B, FTO, FIGLA, STAB1, GPR65, ACSF3, CDX2, ZFYVE9, TMA7, ARL3, RARRES1, UHRF2, CAPN7, ARMC7, IGFL2, CRYBG2, HNRNPF, RAPH1, BCL11B, TREX1, GNL3, CPLANE2, NFE2L1, BANF1, PRKAR2A, EXOC1, KMT5A, KBTBD11, EVPL, CISD1, ATOH8, MEIS2, ACTRT2, DNAAF10, NEK4, KHDRBS3, CRIM1, ECHDC3, WRAP53, MPLKIP, TBC1D10B, CRAMP1, USP39, USP19, FBXL3, THSD7A, ABCC4, NDUFC2, MRPL58, SHBG, CIP2A, ATG12, LRIG1, C2orf69, HBA2, SCAP, DNAH1, MED26, BTF3L4, COL18A1, MTMR4, KPNB1, THBS4, KCNN1, CYREN, CXCL13, PLEKHA7, FN3KRP, NWD1, CREG2, CFAP69, H2AC1, SLC1A6, BSCL2, SDF2, AADAT, OR1C1, HOMER2, ZNF768, C14orf93, SEC11C, ISG15, TMEM115, SCGN, BASP1, CPLANE1, POLR3B, FBXO45, THAP8, GRIN2B, HIP1R, TOMM40L, ARL6IP4, ITGB6, HMG20A, IL17RD, MAPRE1, GDNF, KLHDC8B, KIF9, SIPA1L2, GTF2H5, RPS25, KLK1, KIF13B, GAP43, SERPINB5, UBTD2, TIMP4, SYN2, CHKB, EBF1, CLN5, GABRA2, SLC16A7, HCN2, GRM4, FHDC1, SFT2D1, GLYATL2, MSTO1, ZNF771, ME2, ZNF18, PSG2, BLTP1, ADD2, KCNAB3, IGF1R, ZNF44, TMED7, G6PC2, CYFIP1, WDFY3, WDR82, FHOD3, UVRAG, HCN1, TG, SQOR, DNMT3B, ZHX2, ZNF280B, DEK, DEFB108B, MREG, H3-4, MYRIP, KDM3A, DAP3, OTUD3, RBM6, P2RY1, MLLT3, ATP8B4, PTPRE, SUMO2, SLC39A3, TMEM150B, RBM4B, IL21, GRID2IP, SSU72, ENO1, DTX3, ITIH4, MUC12, SNX19, FOXL2, ELOVL4, ESRRB, ITGA1, CD28, SNX11, HCRTR2, ZDHHC6, KYNU, CTDSP2, ATAD3B, AACS, KCNN3, TGFB1I1, TBX20, EIF4E3, DOCK9, KLF9, DRAP1, MTRES1, CFAP92, BSG, OR8A1, RGPD8, MYOM3, LPA, NPRL2, HSPA1A, CHST2, RIBC2, ZBED5, HMBOX1, RAB26, ZNF205, COL7A1, KLHL17, SPACA7, RO60, CDH1, SLC2A4RG, ALKBH6, AMIGO1, PDLIM5, ZC3H6, LYPD1, VTI1A, CBX1, HLX, GADD45G, CRISP1, LSM3, RAE1, KDM6B, EPC2, KCNQ4, LHFPL2, BEND3, INPP5B, ZNF77, PDX1, RYR2, PGK2, E4F1, TMEM86B, SMARCB1, EIF5A2, EFNB2, LTBP4, RAB7A, RUSC1, SYVN1, ROR2, ZFP36L2, PEG10, ATXN7L2, GATA3, POLR2G, COL4A1, FAM222B, COX8C, RNF144B, NR1I3, XPC, IP6K1, CCDC51, DYNLL2, STMN3, COMMD7, ARHGEF3, NPRL3, ZDHHC21, QRICH1, USP48, IPMK, SP9, MRPL49, EGLN3, GPR27, CDR2L, CASR, ZNF471, CDV3, H2BC1, MAP4K3, RAD50, FAU, CLEC2B, FN3K, TMEM60, CTBP2, CFAP52, GRPEL2, WDR20, STK4, JPT1, GUSB, FIGN, ABCG2, CKAP5, ACOX1, UPK2, DNAAF3, SEC16B, RCE1, CEBPD, PACSIN3, KRTAP10-11, IL22RA1, PHACTR3, WNT3, TRPC1, TSC1, ZNF251, ABCB6, PHC2, CNPY1, KCTD11, EPO, LHFPL7, PLEKHA1, VPREB3, CD46, UCN2, AGBL3, DDX46, UBR5, NAA38, ALAS1, ABCB9, LUC7L, ZNF57, DBH, NDUFS5, RDX, MFSD11, PRAG1, FBXO16, CARMIL1, PCYOX1L, SLC44A4, PNMA8B, FAM32A, CYP2A7, PCED1B, TMEM263, TRIM59, TTLL2, STING1, MTF2, ZNRF4, NFE2L2, FAM107B, AKT2, NECTIN1, ARL8B, ZCRB1, TUBGCP3, LPCAT3, CACNG8, PLA2G4F, BKGD, TMEM130, WWC1, DPP8, NEK5, CYB5D1, LMOD1, MON1A, ACCS, GLB1L, PPFIBP1, PPP5C, ZNF267, NIBAN1, PKLR, TPD52L3, RPS13, FCER1G, ATXN7L1, ZNF485, MYO18A, SMARCC1, CITED4, CDK13, RANBP2, PPM1E, TTC9C, VPS13C, TRMT9B, MPHOSPH10, PHF14, LRRC57, CELF1, SYPL2, SEMA3G, TIMM9, CTNNBIP1, RPL22L1, PLSCR3, NUP214, UBE2E3, PLA2G2E, MSL2, FLOT2, AGAP2, GNAI3, YBX1, CNOT8, HBA1, SNRPF, LMO1, TMTC1, LIPT2, HGFAC, DCAF17, PTPN3, LCOR, ABLIM3, KIF3C, PIGX, PTDSS1, UBE2V2, TNNI3, RAB40B, GRIA1, TMEM140, PPIH, UQCRC1, ZNF22, EID3, SFI1, BFSP1, OGFOD2, BDP1, TSHR, KRTAP10-6, LSM12, LYZL2, CSNK1G3, SLC6A3, MDGA1, MICOS10, OR8B12, NMU, CTBS, CCDC87, RRP15, SMC4, MUSTN1, STMN4, NME6, CYRIA, HSPA1L, TRAF5, CD34, PLA2G7, RAB11A, RAPGEFL1, ZFHX4, MSRA, DCSTAMP, TSPYL6, ACTN3, PROK2, SERPINE3, ZNF778, MAP4K2, PPP1R12C, SHE, SUFU, ELL2, SLITRK1, ADAD1, NUMBL, VPS39, POLRMT, ZDHHC24, NBEAL2, ZNF239, CCN5, NEURL4, TNFRSF8, MYRF, TRAF7, CX3CL1, SPTBN5, CRY1, ZNF280A, CHD7, MST1R, MZT1, TOMM34, UFSP1, CHMP1B, KIF4B, PTGES3, ATP9A, MFAP2, ARHGEF37, ACSL5, EFCAB10, ACACB, RALB, OVOL2, CRTAP, PHF20L1, DTD1, CDC25A, NISCH, UST, ALMS1, ZNF37A, NPY2R, TELO2, GTF2F2, DENND5B, SP4, ZAN, LYSMD2, STK16, DCK, SYNPO2, FA2H, ADCY1, IPO9, RAPSN, EDARADD, NIPA1, PGLS, OR6C74, OR2S2, MED17, MROH9, ERI1, OR2V2, C9orf72, G3BP1, SEC24D, VKORC1L1, MED21, ITGAL, SRSF2, BRICD5, CENATAC, SLC39A13, C22orf15, DNAJB2, SLC1A3, KCNU1, SCOC, TTC9B, TOP6BL, SAT2, TACR1, HGF, ELP6, KIAA0232, RBM4, REEP1, SPATA12, UBA7, CCDC91, CYP2A6, OR8B2, KPNA4, NFYB, LYPD6, ENDOU, TMEM88, EIF4ENIF1, FZD3, KRAS, TMEM256, NOTCH1, HIF3A, CSKMT, SLC24A1, HSH2D, OR8D2, LSM2, SH3RF3, AQP7, GNLY, LARP1, SINHCAF, SDK1, TYW5, AP4E1, OR4D2, SGTA, CSTPP1, DNAH2, ZNRF2, GAN, MAP7, PIP4K2C, SLC19A1, REEP5, MAPK15, ATP5PD, TMPRSS11D, MTR, MPC1, PLOD2, NMNAT3, SAG, PTPN6, ZNF707, PACC1, TNNT1, SOCS7, WHAMM, TLNRD1, LRFN4, GLDC, PTPRN, CCDC8, ZNF444, KCNQ2, CABLES2, PDE6B, TAFA2, PLXNB1, NUDT6, MKX, PAIP2B, DAGLA, SCARB1, ABCC1, GPR61, CDK14, LAMB2, NHLRC1, STK32A, SSR1, CHCHD10, PTK2B, ARHGAP10, TAF6L, UBE2H, ETFRF1, FXR2, SIGLEC5, DOK7, ASXL3, ZNF683, TMEM95, SYT5, CPPED1, ZFAND2B, MEP1A, CD274, JDP2, IL4, ZNF746, NEU1, MCM4, SOWAHC, HSF5, POLR2I, IL17D, GFPT2, ZNF565, TIPE3, MYOCD, SYT8, NACA, TSFM, GNG3, HACD3, TP53, TUSC2, SRP68, PDE8B, SRRT, PLA2G4D, KCTD20, WTIP, FLNB, TOLLIP, PKD1, REXO2, STK38, IFT80, EPB41L1, CLNS1A, WDR62, NOD1, COLGALT1, RAB8A, PPIL3, GLT8D1, ATRIP, SLC6A12, GALR1, TUBA4A, ARSA, DENND4A, AKAP13, ARMC5, CDK8, GLI1, FTMT, PLB1, SV2C, NFIC, LDLRAD3, CYP2D7, CCS, OSBPL5, SMAD4, HSPA1B, FAABTP, ZNF33A, RAC1, DDB2, SMYD1, FAM167B, IFT140, PHB1, TNFRSF6B, MTERF2, MKRN2, KIAA0513, SELE, GLT6D1, HSP90AA1, COL20A1, SLC47A1, NRG3, EIF3I, PAK2, MLF1, MAPKBP1, EVA1C, CROCC, CCDC71, SNAP23, TWIST2, FHL5, CMIP, CIRSR, RBBP8NL, BTBD8, SGIP1, TOMM20L, ACSM2B, SYNE3, AVIL, THAP2, KRTAP10-9, LGALS9, GOLGA7B, ZNF213, UTP25, ACP4, ZNF536, INTS13, CASKIN2, INSIG1, MESD, ADAMTS4, BAZ2B, NINJ1, FABP1, SLC22A3, KLK2, CR1L, INSYN2A, MIX23, SLC12A7, GPX7, CD302, SPECC1L, PKD2, NT5DC2, RERE, GFM1, TXLNA, FUCA2, CBFA2T3, ACBD5, GANAB, ZNF25, PHF7, SLC6A20, MAP2K4, C2CD4B, KCNF1, PTGFRN, NIPAL3, CCL17, ANKZF1, CHRDL2, SEL1L, STAU1, DTNB, BMPR2, TCF3, OPA1, TMEM252, SYNE4, CYP2D6, UQCC3, TMEM222, GBP1, MOG, SLAIN2, TSPYL4, C5orf24, TMOD2, FBXW12, IGDCC3, TEN1, DYSF, FHL3, INHBC, EEF2, TBX21, SVIL, SLC25A18, ZNF346, DCTPP1, GOLGA8B, RNF213, SART1, GSDME, TCF20, TSPAN8, CLCNKA, PBX1, KCNS1, ZNF195, NPEPPS, USP22, AAR2, FMNL2, GATA2, GPATCH8, SNCA, RAB4B, MPO, PAX3, CASC3, FOXR1, INTS4, LAMP3, SPTBN2, FAM78A, PRKDC, ARHGAP15, PPP4R3B, GNAS, CAPN1, ENTPD4, SRSF10, HBQ1, RTKN2, ITIH3, TRHDE, KCTD14, VPS36, ZNF521, TBL1XR1, PAQR9, CACNG6, HYAL3, NIF3L1, CCL24, TM2D2, ZNHIT2, RAP1GAP, MADD, ITIH1, SMC2, MXRA7, RBP1, FOXK2, ATP7B, MTF1, SHISA5, PDE1C, STARD10, FGFR1OP2, SCYL2, CCAR1, RBM14, BBS1, ENPEP, BRSK1, EFNB3, CDC20B, CCL22, MELTF, CIB3, SLX9, APC, GRIP1, MAF, GJA3, CASKIN1, FRK, ANGPTL2, BPNT2, ACAP1, TOPBP1, NCALD, TNFRSF1B, ABCB11, TOM1L1, TUBA4B, PNRC2, ACHE, TPMT, H2AC25, PTPN12, VPS4B, WNT9B, GALNT9, PABPC1L, PTPRH, TOP3B, SOCS5, RFX7, SLC25A26, DRICH1, PYHIN1, SERINC5, PLXNC1, NFATC2, ECSCR, SMCO1, TXNRD1, ATP6V1E1, GLYCTK, CAPN3, HOMER1, GANC, COL19A1, CYB561D1, KDELR2, UBXN1, NEUROD6, FAIM, KCNT2, RUSF1, PIK3C2A, STEAP2, MOB1B, OSBPL10, ATG16L2, RASSF1, AP1M1, NT5C, UIMC1, EYA4, POLR1F, STXBP4, NKD2, KIF16B, NIPBL, F2, PKD1L1, ATOX1, AK8, CAMP, GLCCI1, SEMA3B, ARL14, CLCNKB, DENND6A, TRAPPC4, SEMA5A, LINGO1, RADIL, UPK3B, TSEN54, CABP2, PLSCR4, CNOT6, DNAJB8, RAP1GAP2, CHD3, B4GALNT1, U2SURP, NFASC, DNMT3A, BCL2L13, KIF5C, NDUFB3, ERO1B, PITPNM2, DAPK3, BTBD16, TIMM17A, SELP, RCAN3, DSTN, VAV2, MSH6, MLLT10, CSPG5, NID1, XKR3, NCKAP1, PALM2AKAP2, HES4, CCER1, SETBP1, SLC45A4, MYL5, NUP155, ZNF747, SCPEP1, TLR9, SLC10A7, AKIRIN1, ZNF644, KBTBD12, MARCKS, HYAL1, INKA1, LCK, EFCAB14, ZBTB16, H2BC26, IQCC, SLC49A3, C11orf68, SLC22A2, CRISP2, CCNO, AP3S1, LIMD1, TBX2, LRPAP1, TICAM2, OSBPL1A, TRAPPC1, DDX27, WDR3, CNTROB, NIBAN3, UTP14C, MPPED2, TRIM37, WDR5B, PITX2, PAX1, VSTM1, CCDC28B, GTF3C1, PGM5, HTR1F, G6PC3, ARHGEF19, SGCE, ZNFX1, MORN3, LY75, SPI1, FOXN4, SPDYC, GUCY2D, KLK3, CAMKV, HSPB7, TMEM234, FBLL1, MTARC2, NUP35, TMEM39B, UTRN, MMP11, SLC37A4, KIF13A, CFLAR, DLL1, SFMBT1, SACM1L, NCAPG2, NDUFS2, CCDC30, SACK1H, UCHL5, HBZ, TTL, MUC15, SERAC1, NR2C1, IL13, SEPHS2, PDCD1LG2, GPR137B, TSPAN9, RSRC1, EHD1, SPRING1, NOC2L, COX7C, OTULIN, KRTAP10-2, KLK15, NEURL1B, HROB, KCNK15, RIMS4, MFAP3L, CORO2B, POP7, HSPBP1, SPEM1, SLMAP, ELAC1, NRROS, STK10, TRAIP, SHCBP1, AP5Z1, OR10A7, APOA2, NMRK2, ATP13A2, SLC35D2, CABYR, TMEM87A, RPN1, ATP5ME, WDR53, SFXN3, SLC17A8, TBC1D14, TRIM8, PCSK1, CAPNS1, WDR91, CPAP, KRTAP10-3, SIGLEC14, LACTB2, RGL4, HBM, LRRC49, SH2B3, COX6A2, CARD19, PARP8, PSMC3, PPP3R1, WIPF2, DPYS, DHX29, NAMPT, CLMN, SRP19, PLGRKT, VCAN, EHMT2, EGLN2, LCN9, FOXF2, GRM7, EVL, NUP85, S100P, KLHL18, KLRF1, ZSCAN10, SAPCD1, TLE2, SLC15A1, METTL1, PABPC1, CADPS, FAM168A, BATF, SYT2, CEP128, SLC5A2, PPP6R1, RXFP2, OR14A16, SCN4B, DNAAF4, TEC, GRK3, STC2, IL6R, DACT1, PTPN23, SLC16A5, FKBP5, CYB561D2, ADAM9, DCHS1, TAF3, PGC, SLC35E3, PRSS58, ANO3, SPACA9, HNRNPUL2, KLHL38, RNFT2, KCNC2, TEX14, OCIAD2, CHPT1, INTS5, ZGPAT, MYL11, TNNC1, NR3C2, KLF5, RASL11A, MCEE, TRIM56, ATP13A4, PTP4A2, TOGARAM1, CRISP3, TRIM17, KPNA6, MRFAP1L1, PLEKHN1, ASB14, SLC6A18, AFAP1L1, DAGLB, LAMP5, OR7C2, FGD6, MVB12B, WFDC5, PMP22, DTX2, GON4L, GZMA, CHRNA4, KPNA2, PSMB5, TSGA10IP, ALG11, CASD1, SLC20A2, SH3TC1, NR1D1, TXNDC12, CLPTM1L, RABGEF1, DHRS12, ZNF843, ERAL1, MSL1, ANKRD55, KRTAP10-4, GGCT, KAZALD1, SP5, PCP4L1, FAXDC2, DDX60L, COQ8B, AGBL1, FOXK1, RPL21, MMP25, DHX30, RNF168, MOB2, FAT4, RIC8B, CTSF, PSMB11, MAPK9, LSM6, CABIN1, PLPP7, RNF32, TMEM258, ASH1L, KLF7, ZNF175, LRRN4CL, DHRS13, CEP70, COPZ2, CDH15, RAD51C, HAPLN1, SH3RF1, SPATA7, COX11, FLT3, MYBPC3, RTEL1, CEP162, RBM7, SMC1B, STAM2, WDTC1, CYP2F1, MTARC1, TNRC18, PIK3CG, PCCB, ZNF487, TAC1, CDC34, PPM1M, TRIM11, NFIA, CHCT1, SLCO2A1, LIME1, TOMM6, SPAG17, PHF12, STIMATE, NPAS3, CPT1B, TBKBP1, RFX4, DLG1, ZNF423, RHBDD2, RFX8, ZFP28, FBXO31, SVIP, JAML, TM7SF3, KAT6B, POMZP3, NCMAP, KRTAP10-10, ZBTB46, JMJD7-PLA2G4B, TMEM204, EIF1AD, VWA7, TBPL1, SELL, PC, FOXL2NB, FBF1, GATA5, ZBTB3, FAM221B, CCDC77, ACTR6, PIPOX, RNF43, ATP5F1B, ASL, CDHR4, DMRTA1, ZNF367, STRA8, CSTA, METTL23, TXNDC15, HYAL2, CTIF, RREB1, GZMK, CFAP61, RAPGEF5, KRTAP10-8, RHOJ, CCDC180, TGFB2, PHACTR2, LZTS2, VARS1, TMEM196, SMIM7, CDC42BPG, SLC27A1, USP49, METTL8, SUPT4H1, BAZ1B, CHST9, LSP1, KATNIP, AIF1L, MEN1, OR7A17, ADAMTS7, DCP1B, TMED7-TICAM2, URB1, POMGNT2, ZFP57, ACYP2, MSX2, CDK18, NYAP2, THNSL2, IL32, SEPTIN4, RAF1, TPK1, RGS17, ARHGAP9, AMPH, PERM1, CENPE, MS4A6A, SUSD3, FXYD4, RABEP1, THRSP, SPCS1, RPGRIP1L, MC5R, FZD9, DEGS2, MAB21L1, TSEN2, ARRDC2, FXR1, GBP3, INTS14, URAD, GAS2L3, INHBE, CDK4, TMEM94, BAP1, TBCB, SUSD5, STOX1, TSPAN31, CKMT2, APEH, HDAC5, MPND, TSPOAP1, CYP2A13, PPP2R3A, SF3A3, TSPYL1, APPL1, RGS12, CHCHD2, RARS1, RAP1B, CARD14, CEP19, RD3, MTX3, GZMM, GIPC2, IGDCC4, MCM2, CDK3, CYP27B1, SLC2A12, FAM20C, SEC31A, FAM131C, DNAJC11, CLSTN1, KIF1A, ENPP2, KIF3A, COXFA4, TAF1D, F5, CLK1, WT1, CCDC70, FOXN2, ZNF589, PNMA8A, NDUFV2, PYGO1, THAP4, SAMD11, ARFRP1, SCG3, SPINK8, FEN1, SNX31, PECR, CCNP, ATG9A, CACNA2D4, ZMYND10, NUP107, SNX7, ARF4, NOS2, OS9, TMEM272, ZNF362, LRP4, MUC17, TM7SF2, EEF1AKMT3, KRTAP10-5, TPST1, THSD1, MRPL17, SLC5A3, CNBD1, PMAIP1, DHDDS, MIF, PNPT1, WDR36, DRG1, CRTAC1, ANXA13, PRMT2IP, PIK3CB, ARMH4, GLRX5, CRCP, TLCD5, DNASE1L2, TLE6, ACTN2, PFKFB4, IFRD2, SLC13A3, COX7A1, TEKT3, CAMTA1, ZNF334, ATP1B2, JMJD6, STT3B, SBNO1, VPS41, LRRN1, OR4D1, SH3GL1, TRRAP, SPATA16, CCDC124, MKI67, DERL3, CDH19, RPS21, DEPDC1B, ADAMTS18, CST6, ZNF48, RNF113B, UQCC5, FOXQ1, DNAH17, ZNF488

Column: 41467_2017_2697_MOESM8_ESM.xlsx-EEAA_025-OverlapGene
Caption: IEAA, schizophrenia with EEAA, and age-related dementia20 with both IEAA and EEAA (Supplementary Data **6**)  Supplementary Data 6
Genes (216): MKI67, PYGO1, GSAP, CEMIP2, MRPS33, OR2B6, CD300LB, ABCB5, THADA, TEX35, NRROS, TRIM10, ZNF436, ZNF7, RAB19, TSGA10, WWC1, LRP6, RNF39, TRIM31, TXNL4A, GPRC5C, SARS2, MAP7D1, FOXP1, EGFL8, SPEF2, CD300A, GABARAP, TNIP2, LIME1, SLC2A4, SLC22A6, HSD11B1L, GAB4, ZCCHC4, SH3BP2, SCGN, PARD6G, SPRED1, KLHL32, RPAP3, ADNP2, ABI2, WDR33, EML5, MFAP4, KICS2, CEP85L, PHF23, NBEAL1, DVL2, TRHR, KLF4, MICOS13, HNRNPR, CYP20A1, SNX11, SFT2D3, ICA1L, SKI, MACROH2A2, CBLB, ATF6B, ZC3H14, GPX1, NCKAP1, HTT, BTLA, ZGPAT, ZNF680, STMN3, TCEA3, FECH, ZNF517, LIMS2, CBX1, PDLIM5, SAMD14, MYOZ3, BCL2L14, CAMK2A, THRAP3, BMAL2, TNRC18, TRAPPC3, RTEL1, KLF14, ECHDC3, UGGT1, MARK3, ELP5, DNAAF4, NFE2L1, KIF1A, IFT80, RNASE10, PTPRE, TNFRSF6B, B9D1, SYNPO, CCNG1, DHX40, FKBPL, CLDN7, PPT2, SLCO6A1, KRT3, DISP1, ZNF629, NUDCD2, HMMR, C8B, ROCK2, RABEP1, NDUFB7, CDX1, B3GAT1, CHRNA9, ACADVL, PTPRC, CCR6, FBXO28, AGER, GMEB2, WDR48, RERE, YBX2, CHRM1, PRRT1, KDELR2, GPR17, NAA11, SLC2A4RG, GSK3B, CHD6, LONP1, SAP130, SLCO4C1, GPR107, SLC6A7, RPAIN, CTDNEP1, CDC16, PPP1R9B, RBM22, PANK3, ZSWIM5, EPN2, HNRNPL, DAGLB, P3H4, TRIM40, IGF2R, ENY2, ARFRP1, RARS1, TNXB, NFKBIB, SLC22A1, FZD3, UBASH3B, SLC22A8, EPCAM, STRN, GPATCH11, KISS1, KIFBP, PPP1R11, MAPK7, BCL2L11, UPF3A, GORASP1, GRK4, RNF5, FKBP10, AIFM2, RPL11, ITPK1, SHKBP1, GPR31, SP8, PDK2, RBP3, GSG1L, ARHGEF10, FDX1, EIF2AK2, GOLT1A, B3GALT2, ITGA3, RPL36, JAK1, NR3C1, PLA2G7, PLEKHA6, HEATR5B, SAFB, ZNF488, EP300, AP5Z1, CCNT2, PLN, RBFA, TSPYL5, SRGN, FAM193A, PTPN21, MRPS12, NUDCD1, POLR1H, DLG4, NUP88, C3orf62, ADGRE3, CXCR4
